Gene lists read by software from the paper's tables and supplementary files (Rummagene). Names were converted to human gene symbols, whatever the organism studied; row order is not kept.

Genes (5): YWHAH, SORD, AKR1B1, SNAI1, TWIST1
Column: 12276_2023_1153_MOESM1_ESM.pdf-11-SLUG; 12276_2023_1153_MOESM1_ESM.pdf-11-SLUG_1

Paper: PMC10834943
